Gene lists read by software from the paper's tables and supplementary files (Rummagene). Names were converted to human gene symbols, whatever the organism studied; row order is not kept.

Genes (18): TET2, FUBP1, FLT4, STAT3, EPB41L3, MAML2, MAGI1, STAT5A, MECOM, STAT5B, PRKCB, TP53, PLCG1, MAPK1, FOXA1, JUNB, HCK, L3MBTL4
Column: BLOODA_ADV-2023-012125-mmc1.pdf-1-Gene

Genes (15): TET2, STAT5B, HCK, TP53, MAGI1, EPB41L3, MECOM, PLCG1, FOXA1, JUNB, MAML2, L3MBTL4, PRKCB, FLT4, MAPK1
Column: BLOODA_ADV-2023-012125-mmc1.pdf-19-STAT3

Genes (18): ASB13, TASOR2, RBM17, TUBAL3, AKR1C4, UCN3, CALML3, SFMBT2, NET1, AKR1C8, GDI2, PFKFB3, IL15RA, ANKRD16, IL2RA, PRKCQ, FBH1, CALML5
Column: BLOODA_ADV-2023-012125-mmc2.xlsx-Sppl_Tabl_S12_focal_genes_gains-Unnamed_1

Genes (33): PAK2, MELTF, NRROS, RUBCN, TM4SF19, PIGZ, UBXN7, FYTTD1, FBXO45, CEP19, MUC20, DLG1, WDR53, SLC51A, SENP5, BDH1, DYNLT2B, LRCH3, SMCO1, NCBP2, ACAP2, RNF168, MUC4, PCYT1A, LMLN, ZDHHC19, DRC9, PPP1R2, PIGX, RPL35A, TNK2, TFRC, APOD
Column: BLOODA_ADV-2023-012125-mmc2.xlsx-Sppl_Tabl_S13_focal_genes_del-Unnamed_5

Genes (13): NAA25, ERP29, TRAFD1, ATXN2, PHETA1, MAPKAPK5, SH2B3, RPL6, TMEM116, ACAD10, HECTD4, ALDH2, BRAP
Column: BLOODA_ADV-2023-012125-mmc2.xlsx-Sppl_Tabl_S13_focal_genes_del-Unnamed_6

Genes (108): YY1AP1, PMVK, TPM3, PAQR6, ASH1L, CLK2, IL6R, SSR2, MRPL24, RHBG, SLC50A1, DCST2, PMF1, UBE2Q1, SHC1, ARHGEF2, MSTO1, S100A2, UBAP2L, KRTCAP2, ADAM15, S100A1, DAP3, MUC1, FDPS, EFNA4, ENTREP3, MEF2D, HAPLN2, SCAMP3, ZBTB7B, NES, BGLAP, SEMA4A, S100A13, PRCC, THBS3, GLMP, DCST1, METTL25B, S100A3, FLAD1, S100A4, KHDC4, PBXIP1, INTS3, UBQLN4, NUP210L, BCAN, ILF2, CRABP2, CFAP141, ISG20L2, CHRNB2, LAMTOR2, TRIM46, RAB25, SYT11, NAXE, S100A6, CCT3, RAB13, TSACC, CHTOP, EFNA3, SLC27A3, PYGO2, GPATCH4, GATAD2B, PKLR, DPM3, TTC24, HDGF, TDRD10, ATP8B2, TMEM79, MEX3A, SLC25A44, MTX1, AQP10, JTB, GBA1, LTAP1, S100A5, SLC39A1, RPS27, LENEP, VHLL, SNAPIN, IQGAP3, KCNN3, RIT1, SMG5, EFNA1, CREB3L4, ADAR, NPR1, RXFP4, HCN3, DENND4B, S100A14, SHE, CRTC2, GON4L, HAX1, LMNA, RUSC1, S100A16
Column: BLOODA_ADV-2023-012125-mmc2.xlsx-Sppl_Tabl_S13_focal_genes_del-Unnamed_9

Genes (69): AIMP2, PMS2, RAC1, ELFN1, BRAT1, COX19, INTS1, RSPH10B2, KDELR2, AP5Z1, CYTH3, RBAK, RNF216, PDGFA, FOXK1, USP42, MICALL2, WIPI2, FSCN1, SNX8, ANKRD61, GRID2IP, ADAP1, MRM2, TMEM184A, FAM20C, DAGLB, CYP2W1, EIF3B, GET4, AMZ1, ZNF12, PAPOLB, RSPH10B, RADIL, PSMG3, CHST12, IQCE, INTS15, OCM, NUDT1, SDK1, ZNF853, MMD2, PRKAR1B, FBXL18, GNA12, GPER1, DNAAF5, SLC29A4, ACTB, CARD11, TTYH3, LFNG, GRIFIN, C1GALT1, TNRC18, EIF2AK1, MAD1L1, SUN1, ZDHHC4, CHLSN, MAFK, CCZ1B, ZFAND2A, GPR146, CCZ1, FAM220A, UNCX
Column: BLOODA_ADV-2023-012125-mmc2.xlsx-Sppl_Tabl_S13_focal_genes_del-Unnamed_10

Genes (223): RNF208, LCN15, PTGDS, STPG3, TOR1B, SEC16A, QSOX2, ZDHHC12, ANAPC2, OLFM1, GBGT1, SURF6, UBAC1, ANGPTL2, LMX1B, C9orf50, ZNF79, DOLPP1, RPL12, MVB12B, FAM163B, ABCA2, WDR5, UCK1, ENTR1, TBC1D13, KCNT1, TOR4A, TTF1, NTNG2, ADAMTSL2, NELFB, RABL6, GOLGA2, NSMF, EDF1, ADAMTS13, CFAP77, ENG, MAPKAP1, LCN1, NPDC1, FPGS, ENDOG, PPP1R26, DBH, SLC2A8, RXRA, COL5A1, MED22, EEIG1, NOXA1, ENTPD2, RALGDS, SNAPC4, MIGA2, NCS1, SLC34A3, C9orf78, C8G, FAM78A, BRD3OS, EGFL7, TUBB4B, DPM2, SARDH, GPR107, LAMC3, PHPT1, CERCAM, RNF224, GAPVD1, LCNL1, CRAT, SH2D3C, STXBP1, ZBTB43, LHX3, CIZ1, DNM1, REXO4, ENTPD8, INPP5E, HSPA5, GLE1, STKLD1, QRFP, LCN12, NOTCH1, PRRX2, GTF3C5, MAN1B1, ST6GALNAC6, NDOR1, NAIF1, CAMSAP1, PLPP7, BARHL1, TOR2A, PAEP, PBX3, SURF2, TMEM141, CACNA1B, MAMDC4, PAXX, SET, GFI1B, FNBP1, CDK9, AJM1, ST6GALNAC4, TMEM210, MED27, ZER1, GLT6D1, CYSRT1, DOLK, TPRN, LRRC8A, PIP5KL1, PRRC2B, DYNC2I2, DDX31, FIBCD1, LCN9, NUP188, ODF2, CFAP157, RPL7A, EXD3, SAPCD2, OBP2A, AK8, SURF1, PHYHD1, NTMT1, EXOSC2, ZMYND19, AGPAT2, OBP2B, TRAF2, SLC27A4, CEL, IER5L, BBLN, KYAT1, PTGES2, PIERCE1, ASS1, AK1, ARRDC1, PTPA, POMT1, SURF4, GPSM1, MYMK, FUBP3, FCN2, CACFD1, HMCN2, LRSAM1, FUT7, NUP214, PMPCA, PKN3, TTC16, RAPGEF1, LRRC26, ZBTB34, TMEM203, SETX, SWI5, DPH7, DIPK1B, ASB6, SH3GLB2, VAV2, PNPLA7, ABO, FBXW5, SPACA9, RALGPS1, PTGES, COQ4, SLC2A6, TOR1A, DNLZ, PTRH1, NRARP, LCN6, URM1, SLC25A25, SPTAN1, MRPL41, NACC2, NIBAN2, UAP1L1, PRDM12, SOHLH1, SPOUT1, ABL1, FCN1, TRUB2, CCDC183, CIMIP2A, SSNA1, DPP7, EHMT1, GARNL3, CLIC3, TMEM250, MRPS2, USP20, LCN2, BRD3, TSC1, AIF1L, GRIN1, LCN8, GTF3C4, CARD9, LCN10
Column: BLOODA_ADV-2023-012125-mmc2.xlsx-Sppl_Tabl_S13_focal_genes_del-Unnamed_11

Genes (88): TRPM5, IGF2, SCGB1C1, PNPLA2, MRGPRG, SLC25A22, DRD4, DUSP8, NAP1L4, MUC5B, HRAS, BET1L, TALDO1, C11orf21, TH, KCNQ1, RNH1, SIGIRR, CEND1, PHRF1, INS, CARS1, PGGHG, CDKN1C, EPS8L2, GATD1, MOB2, SCT, MUC6, SIRT3, IFITM3, ART1, CRACR2B, TSSC4, PHLDA2, B4GALNT4, SYT8, LMNTD2, MUC2, NLRP6, OR52B4, CHRNA10, MRPL23, CIMAP1A, CD81, TRIM21, AP2A2, POLR2L, TNNT3, OR52K2, ASCL2, TSPAN32, RIC8A, IRF7, RRM1, RASSF7, PTDSS2, IFITM2, PSMD13, CDHR5, PRR33, PGAP2, ZNF195, RPLP2, MRGPRE, TSPAN4, IFITM5, OSBPL5, IFITM1, IFITM10, CHID1, STIM1, LRRC56, CTSD, CD151, NUP98, PIDD1, MUC5AC, BRSK2, TOLLIP, DEAF1, ANO9, PKP3, ART5, TMEM80, SLC67A1, TNNI2, RHOG
Column: BLOODA_ADV-2023-012125-mmc2.xlsx-Sppl_Tabl_S13_focal_genes_del-Unnamed_12

Genes (196): VPS51, STX5, CD248, MRPL11, LRRN4CL, TUT1, FIBP, FOSL1, GRK2, MAP4K2, PYGM, SART1, ESRRA, LRFN4, RIN1, PACS1, ZNRD2, RAD9A, PITPNM1, OVOL1, CDC42EP2, RBM14, B3GAT3, UQCC3, PC, CST6, ZDHHC24, EIF1AD, CATSPER1, SAC3D1, SPDYC, GPHA2, DPP3, EFEMP2, CATSPERZ, TMEM151A, ZNHIT2, CSKMT, DNAJC4, ACTN3, SLC29A2, GSTP1, RPS6KA4, SLC22A9, PLAAT5, KLC2, AIP, BRMS1, UBXN1, CCS, MRPL49, BBS1, ATL3, POLD4, SLC22A8, PPP1CA, RNASEH2C, CFL1, SLC3A2, SCYL1, NAALADL1, NAA40, ANKRD13D, TIGD3, TM7SF2, POLR2G, SLC22A12, C11orf86, CCDC88B, GNG3, PPP1R14B, SF1, TRMT112, ACY3, LGALS12, TMEM223, FAM89B, ZBTB3, SIPA1, MARK2, TRPT1, CLCF1, ZFPL1, SSH3, CABP2, PLAAT3, TBC1D10C, KCNK7, WDR74, RCE1, GPR137, DRAP1, RELA, AHNAK, SF3B2, TAF6L, MEN1, EHD1, CARNS1, RBM4B, BAD, EEF1G, MACROD1, ALDH3B1, NXF1, ARL2, PCNX3, PLCB3, MAJIN, SNX32, SLC22A11, SPINDOC, NUDT8, BANF1, GANAB, RCOR2, SLC22A25, PLAAT4, CAPN1, AP5B1, FLRT1, TMEM179B, UNC93B1, RPS6KB2, YIF1A, C11orf68, SLC22A6, ZFTA, FERMT3, CABP4, GAL3ST3, COX8A, CDK2AP2, SPTBN2, ASRGL1, MAP3K11, CTSW, NDUFS8, MTA2, BATF2, ALDH3B2, BSCL2, INTS5, EHBP1L1, TTC9C, RASGRP2, KDM2A, EML3, PELI3, PTPRCAP, SCGB1A1, FRMD8, CTSF, PPP2R5B, TMEM134, POLA2, OTUB1, PRDX5, DPF2, NDUFV1, CDC42BPG, TOP6BL, GPR152, CCDC87, NRXN2, TBX10, HNRNPUL2, ROM1, SYT12, FAU, VEGFB, TSGA10IP, KCNK4, SNX15, STIP1, RAB1B, CHRM1, RBM4, CORO1B, PLAAT2, RTN3, LTBP3, NPAS4, MUS81, NUDT22, KAT5, SYVN1, RHOD, CDCA5, CCDC85B, CNIH2, SLC25A45, SLC22A24, ATG2A, SLC22A10, FKBP2
Column: BLOODA_ADV-2023-012125-mmc2.xlsx-Sppl_Tabl_S13_focal_genes_del-Unnamed_13

Genes (181): WDR81, SLC43A2, TP53, NXN, WSCD1, SERPINF1, SPNS3, CXCL16, TNFSF12, EFNB3, GP1BA, OR1D5, PLD2, BACC1, TRPV1, CHRNE, VMO1, C17orf107, TRARG1, SRR, XAF1, AIPL1, OR3A1, OR1A1, TIMM22, OR1E1, KDM6B, SLC2A4, ATP1B2, PELP1, DPH1, OVCA2, TSR1, UBE2G1, CTNS, ALOX12, SLC35G6, ZZEF1, SPNS2, TRPV3, PFN1, GGT6, SAT2, RPA1, TXNDC17, OR1E2, RNASEK, ARRB2, SMYD4, USP6, NLRP1, CYB5D2, TMEM256, KCTD11, YWHAE, EIF5A, PSMB6, DLG4, SLC25A11, CTDNEP1, SCIMP, P2RX1, EIF4A1, CHRNB1, SENP3, MYBBP1A, ZBTB4, RNF167, ASPA, CAMTA2, ZFP3, GLTPD2, PLSCR3, ASGR1, SGSM2, OR1D2, PITPNM3, MED31, HIC1, INCA1, PHF23, GLOD4, HASPIN, ABR, RPAIN, ASGR2, FXR2, SMG6, TNFSF13, OR1G1, TMEM88, SMTNL2, C17orf100, FBXO39, DERL2, ATP2A3, RAP1GAP2, SCARF1, ITGAE, OR3A2, MRM3, MNT, OR1D4, MYO1C, RFLNB, CLEC10A, RILP, DVL2, MIS12, NCBP3, CYB5D1, WRAP53, CLDN7, OR1A2, ACAP1, ANKFY1, KIAA0753, POLR2A, BHLHA9, MINK1, PAFAH1B1, ZMYND15, SLC16A13, SHBG, TAX1BP3, SPATA22, CLUH, GPS2, SLC13A5, ELP5, DOC2B, TMEM102, YBX2, SLC52A1, EMC6, P2RX5, CD68, NLGN2, NEURL4, SPEM1, RABEP1, SHPK, OR3A3, LIAT1, VPS53, ACADVL, DHX33, TMEM95, TLCD3A, PRPF8, MPDU1, RPH3AL, INPP5K, CAMKK1, CRK, C1QBP, RTN4RL1, DNAH2, METTL16, SOX15, SPEM2, TM4SF5, ENO3, ZNF594, ALOX15, KIF1C, PITPNA, TNK1, TEKT1, GEMIN4, SLC16A11, SERPINF2, FGF11, SPAG7, ZNF232, PIMREG, BCL6B, MED11, TLCD2, NUP88, GABARAP
Column: BLOODA_ADV-2023-012125-mmc2.xlsx-Sppl_Tabl_S13_focal_genes_del-Unnamed_14

Genes (25): RASA3, PCID2, SLC9D1, LAMP1, GRTP1, F7, TUBGCP3, MCF2L, TMEM255B, ATP4B, GRK1, CDC16, TFDP1, CHAMP1, CUL4A, TEX29, SPACA7, F10, GAS6, DCUN1D2, ADPRHL1, PROZ, ATP11A, SOX1, UPF3A
Column: BLOODA_ADV-2023-012125-mmc2.xlsx-Sppl_Tabl_S13_focal_genes_del-Unnamed_15

Genes (41): ANKRD11, TRAPPC2L, ZNF778, CDT1, SPATA2L, ZNF469, DPEP1, BANP, RPL13, TUBB3, DEF8, DRC4, PABPN1L, DBNDD1, IL17C, CDK10, ZFPM1, CYBA, PRDM7, SPG7, APRT, MVD, TCF25, MC1R, CHMP1A, SLC22A31, SNAI3, CTU2, GALNS, SPIRE2, FANCA, CDH15, ACSF3, RNF166, ZC3H18, VPS9D1, CPNE7, SPATA33, CBFA2T3, ZNF276, PIEZO1
Column: BLOODA_ADV-2023-012125-mmc2.xlsx-Sppl_Tabl_S13_focal_genes_del-Unnamed_16

Genes (88): EIF4H, ZNF716, ASL, YWHAG, LIMK1, RCC1L, KCTD7, HIP1, GTF2I, ZNF107, GTF2IRD1, HSPB1, CHCHD2, LAT2, SSC4D, TRIM50, VKORC1L1, STX1A, FGL2, SRRM3, NIPSNAP2, PSPH, FKBP6, TMEM120A, NSUN5, NCF1, ZNF138, TRIM73, PHKG1, TPST1, STYXL1, MDH2, CCT6A, POR, LANCL2, CLDN3, ZNF679, ZNF479, RABGEF1, ELN, TMEM270, ABHD11, GTF2IRD2B, RFC2, SBDS, CCL24, ZNF727, TBL2, ZNF713, CASTOR2, CRCP, CLIP2, CALN1, BUD23, FZD9, ZNF680, ZNF273, ZNF92, VPS37D, BAZ1B, AUTS2, ZNF736, GALNT17, SEPTIN14, POM121, TYW1B, METTL27, DTX2, POM121C, GTF2IRD2, DNAJC30, RHBDD2, UPK3B, ZP3, NUPR2, TRIM74, CCL26, TMEM248, VOPP1, POMZP3, ZNF117, MLXIPL, MRPS17, TYW1, BCL7B, SUMF2, CLDN4, GUSB
Column: BLOODA_ADV-2023-012125-mmc2.xlsx-Sppl_Tabl_S13_focal_genes_del-Unnamed_17

Genes (119): CFAP58, HPS1, PSD, SLK, SLF2, KCNIP2, TAF5, GBF1, MARVELD1, MMS19, SLIT1, DPCD, SH3PXD2A, SORCS3, FRAT1, NDUFB8, SCD, CUEDC2, PAX2, ATP5MK, CNNM1, FGF8, SLC68A1, ZDHHC16, CFAP43, FRAT2, BTRC, ANKRD2, HOGA1, SLC25A28, CALHM1, SORCS1, BORCS7, PYROXD2, PI4K2A, STN1, CHUK, PDCD4, OGA, HPS6, AVPI1, SEC31B, LCOR, LZTS2, RBM20, PKD2L1, GOLGA7B, EXOSC1, C10orf95, KAZALD1, ARL3, SFXN3, POLL, CRTAC1, CUTC, WNT8B, CALHM2, R3HCC1L, TLX1, NOLC1, SMC3, FBXL15, AS3MT, ARHGAP19, PCGF6, DNMBP, SFR1, BLOC1S2, C10orf62, ARMH3, ELOVL3, PPRC1, HIF1AN, CYP17A1, XPNPEP1, SMNDC1, NFKB2, SUFU, BBIP1, PITX3, CALHM3, FBXW4, RRP12, GSTO2, LOXL4, UBTD1, PDCD11, GSTO1, SEMA4G, HPSE2, SFRP5, NT5C2, SFXN2, ENTPD7, INA, CPN1, GOT1, LBX1, LDB1, MXI1, ACTR1A, NPM3, ABCC2, ADD3, MORN4, COL17A1, PDZD7, NEURL1, ZFYVE27, ITPRIP, MRPL43, COX15, CNNM2, PGAM1, WBP1L, ERLIN1, DUSP5, CWF19L1, TRIM8
Column: BLOODA_ADV-2023-012125-mmc2.xlsx-Sppl_Tabl_S13_focal_genes_del-Unnamed_18

Genes (261): CEP57L1, DOP1A, CGA, SGK1, CENPW, REV3L, ECT2L, HBS1L, SMPDL3A, IL20RA, STX11, FUT9, SMIM8, GPR6, AIG1, MYB, PERP, SLC18B1, METTL24, KIAA0408, SPACA1, ECHDC1, SLC22A16, SHPRH, FBXL4, ADGB, UFL1, TRDN, COL10A1, SLC35F1, EPB41L2, SAMD3, TRMT11, CCNC, TBPL1, SF3B5, CCN6, MAP3K5, C6orf58, CASP8AP2, TRAF3IP2, RWDD2A, TSTD3P, SIM1, CEP85L, CALHM4, MAN1A1, SLC2A12, CITED2, MICAL1, RARS2, ASF1A, FUCA2, ROS1, ORC3, FAM184A, DCBLD1, CLVS2, CTAGE9, SMLR1, MTCL3, GJA10, PREP, HECA, C6orf163, MCHR2, MRAP2, FBXO30, CEP162, IL22RA2, DSE, BEND3, ATG5, SERINC1, HIVEP2, ADAT2, RPS12, NKAIN2, CCDC28A, IBTK, BCLAF1, SNX14, GJE1, RSPO3, TTK, LAMA2, SMPD2, PHACTR2, TSPYL1, PBOV1, AKIRIN2, RIPPLY2, FABP7, OLIG3, MAP7, RNGTT, AHI1, RTN4IP1, TNFAIP3, ABRACL, PRSS35, PEX7, EYA4, REPS1, GABRR1, THEMIS, SEC63, TCF21, MED23, GTF3C6, NUS1, QRSL1, CNR1, GJA1, PRDM1, RPF2, ZUP1, CDK19, NT5E, HEY2, FRK, TAAR9, SLC16A10, STX7, ARG1, TXLNB, OR2A4, HDDC2, POPDC3, GRIK2, TAAR5, MTRES1, TPBG, EPHA7, RRAGD, TRAPPC3L, ENPP1, TAAR2, LIN28B, NHSL1, ARMC2, LAMA4, PM20D2, RWDD1, LTV1, GPR63, ARFGEF3, HS3ST5, MAP3K7, TAAR6, LYRM2, UBE2J1, RAB32, ZC2HC1B, BACH2, PDE7B, USP45, SESN1, VGLL2, PRDM13, UBE3D, RNF146, NR2E1, HEBP2, CCN2, OSTM1, TENT5A, MOXD1, HACE1, KLHL32, RNF217, RFPL4B, TSPYL4, FAM229B, NT5DC1, ASCC3, PLAGL1, FAM162B, NDUFAF4, UTRN, PKIB, FHL5, AKAP7, PTPRK, NCOA7, MANEA, ENPP3, HTR1E, ARHGAP18, GPRC6A, IFNGR1, PEX3, PGM3, GJB7, AK9, FOXO3, VNN1, ANKRD6, PPIL6, L3MBTL3, COQ3, DDO, SCML4, FAXC, GOPC, TAAR8, KPNA5, CD164, HSF2, FYN, MARCKS, TMEM200A, ME1, ALDH8A1, NMBR, WASF1, MMS22L, ZBTB24, ZNF292, SOBP, CDC40, RFX6, SRSF12, AFG1L, MTFR2, TBX18, AMD1, EPM2A, HINT3, CYB5R4, SLC60A2, POPDC1, GABRR2, CALHM6, SLC35D3, VTA1, CALHM5, GRM1, SNX3, TBC1D32, CFAP206, PLN, RSPH4A, TAAR1, SNAP91, PNRC1, BCKDHB, TMEM244, POU3F2, VNN2, PNISR, SLC35A1, ADGRG6, TPD52L1, MCM9, TUBE1, MDN1, PDSS2, FIG4, SYNCRIP, HDAC2
Column: BLOODA_ADV-2023-012125-mmc2.xlsx-Sppl_Tabl_S13_focal_genes_del-Unnamed_19

Genes (302): CD40, ZBTB46, NFS1, DSN1, GID8, MMP24, PEDS1, SRSF6, CEP250, MANBAL, DLGAP4, SAMD10, PTGIS, CTCFL, ZSWIM1, PRELID3B, GDF5, RNF114, HNF4A, TOP1, RTEL1, DHX35, PCK1, PSMA7, DYNLRB1, SNX21, LPIN3, SACK1C, RALY, RBM38, FITM2, NDRG3, L3MBTL1, MYL9, GCNT7, AHCY, PIGU, TOX2, SRMS, ZSWIM3, RALGAPB, TGIF2, EIF6, ZNF335, NKAIN4, GDAP1L1, LSM14B, FNDC11, SEMG2, GGT7, MOCS3, RAE1, ZNF831, BPI, C20orf173, WFDC10B, MMP9, RBM39, PARD6B, LIME1, PROCR, NEURL2, ARFGAP1, NCOA6, TP53RK, RAB22A, WFDC8, TCEA2, SEMG1, GATA5, SPO11, PKIG, ZNF334, TFAP2C, DOK5, HELZ2, CDH4, PHACTR3, CHMP4B, DNTTIP1, CIMIP1, SALL4, MAFB, RBPJL, BMP7, CDK5RAP1, RBL1, MTG2, VSTM2L, DIDO1, CHD6, NNAT, ELMO2, WFDC11, BLCAP, BIRC7, SLCO4A1, SPATA25, PPP1R3D, BCAS4, CABLES2, SNAI1, SLC32A1, TUBB1, UQCC1, CHRNA4, KCNQ2, KCNB1, ZNFX1, SDC4, PPP1R16B, ZFP64, ADIG, PI3, MTCL2, MC3R, RPRD1B, EYA2, STMN3, KCNS1, ADNP, WFDC9, KCNK15, PRPF6, WFDC6, SLC35H1, ZNF512B, PTPRT, ZBP1, AURKA, SLC17A9, FAM209B, FAM217B, APCDD1L, TP53INP2, CDH22, NCOA5, TAF4, EDEM2, KCNG1, PREX1, RAB5IF, HRH3, STK4, WFDC3, DNAJC5, RPS21, C20orf204, ACSS2, EPPIN, VAPB, TOMM34, SCAND1, SLC2A10, SLC12A5, OSER1, GTSF1L, SLC9A8, ERGIC3, EPB41L1, DDX27, MATN4, CBLN4, IFT52, TSHZ2, CNBD2, SACK1D, PLCG1, TPD52L2, LAMA5, ZHX3, ADA, MYT1, LBP, ZMYND8, NCOA3, R3HDML, OPRL1, SS18L1, SLPI, YWHAB, CTSZ, CTNNBL1, ACTR5, FAM209A, CDH26, PCIF1, WFDC10A, RGS19, ZNF341, ZGPAT, CBFA2T2, EDN3, TGM2, WFDC13, ARFRP1, NPEPL1, MAP1LC3A, MRGBP, PTPN1, BHLHE23, NELFCD, PXMP4, MYBL2, ATP5F1E, TRPC4AP, UBE2C, CEBPB, MROH8, ITCH, SGK2, ROMO1, EMILIN3, RBM12, JPH2, KIAA1755, ADRM1, PHF20, SPINT4, GNAS, ABHD16B, NFATC2, WFDC5, TCFL5, GHRH, COL20A1, NTSR1, B4GALT5, PMEPA1, PFDN4, TTPAL, RIPOR3, CSTF1, OCSTAMP, UBE2V1, EIF2S2, SPATA2, SLA2, TTI1, E2F1, COL9A3, CCN5, SPINT3, DBNDD2, GMEB2, YTHDF1, ANKRD60, EEF1A2, CTSA, SRC, WFDC12, SPAG4, RTF2, C20orf144, NECAB3, PLTP, SYCP2, MIMS2, TP53TG5, CPNE1, PTK6, PCMTD2, GSS, CYP24A1, STAU1, SYS1, TNFRSF6B, BCAS1, ZNF217, RPN2, PPDPF, SNTA1, OSBPL2, ARHGAP40, STX16, CSE1L, CASS4, UCKL1, WFDC2, SOX18, SLC13A3, ARFGEF2, ACOT8, TNNC2, PABPC1L, SAMHD1, AAR2, SERINC3, LKAAEAR1, ATP9A, ASIP, ACTL10, SLC2A4RG, RIMS4, DPM1, PIGT, TLDC2, SULF2, NPBWR2, MYH7B, RBBP8NL, OGFR
Column: BLOODA_ADV-2023-012125-mmc2.xlsx-Sppl_Tabl_S13_focal_genes_del-Unnamed_20

Genes (211): SOCS1, ABAT, PAQR4, WFIKKN1, RMI2, RAB40C, TPSAB1, CRAMP1, IL32, TBL3, CIAO3, EME2, TEKT5, ZNF500, UBALD1, CLDN6, C1QTNF8, HBQ1, TNP2, DEXI, PPL, PAM16, MGRN1, DNASE1L2, ARHGDIG, METRN, MRPS34, WDR90, NPRL3, FBXL16, UBE2I, MSRB1, VASN, NME4, RNPS1, PRM1, WDR24, SNRNP25, SLX4, ATP6V0C, CASKIN1, ECI1, CCDC78, CIITA, PMM2, RBFOX1, NPW, HAPSTR1, TMEM114, MRPL28, MMP25, NAGPA, GLYR1, MSLN, E4F1, TBC1D24, ZNF205, BAIAP3, IFT38, USP7, UQCC4, BICDL2, HS3ST6, UBN1, DECR2, PRSS33, CLCN7, RAB11FIP3, PKD1, NUBP2, METTL26, TPSD1, ROGDI, ADCY9, ZNF598, THOC6, POLR3K, TVP23A, EEF2KMT, AXIN1, CARHSP1, METTL22, CACNA1H, HMOX2, HBA1, OR2C1, GRIN2A, RAB26, TSC2, CDIP1, DNAJA3, JMJD8, MAPK8IP3, SYNGR3, SNN, IGFALS, KREMEN2, TFAP4, PGAP6, CORO7, CCNF, NUBP1, ZSCAN32, FLYWCH1, SRRM2, TMEM204, DNASE1, GREP1, TPSB2, UNKL, ZG16B, PKMYT1, HBM, PRR35, RPL3L, GNPTG, NAA60, ZNF213, SMIM22, STUB1, NLRC3, ZNF174, GNG13, HAGH, GLIS2, SOX8, TPSG1, MEFV, CCDC154, PRSS21, HBA2, SSTR5, SPSB3, NUDT16L1, OR1F1, MLST8, FAM234A, ZNF200, TRAP1, MEIOB, ZSCAN10, RPS2, PTX4, PGP, BRICD5, ELOB, CAPN15, PRM3, NME3, LITAF, NHERF2, LUC7L, TIGD7, NTHL1, TEDC2, IFT140, RHOT2, SEPTIN12, PIGQ, ABCA3, NOXO1, ALG1, CLDN9, ZNF75A, MPG, ATF7IP2, EMP2, PDPK1, SEC14L5, C16orf96, ANKS3, CHTF18, FLYWCH2, RNF151, C16orf89, CREBBP, NHLRC4, SRL, C16orf90, ANTKMT, HAGHL, CLEC16A, TMEM186, NTN3, PDIA2, DNAAF8, RGS11, HCFC1R1, MCRIP2, NDUFB10, PRM2, RPUSD1, RHBDL1, NMRAL1, TELO2, RHBDF1, GFER, PRSS27, TNFRSF12A, LMF1, TSR3, KCTD5, AMDHD2, HBZ, TRAF7, PRSS41, PRSS22, FAHD1, ZNF263, ZNF597, CEMP1
Column: BLOODA_ADV-2023-012125-mmc2.xlsx-Sppl_Tabl_S13_focal_genes_del-Unnamed_21

Genes (168): FYCO1, SFMBT1, IHO1, GMPPB, CCDC12, GPR62, DUSP7, PARP3, RBM15B, LIMD1, SLC38A3, BAP1, IQCF5, TREX1, HYAL3, PTPN23, USP4, IQCF1, DHX30, GPX1, UQCC5, CCRL2, INKA1, LZTFL1, SEMA3G, IP6K1, NICN1, SEMA3F, SLC25A20, SACM1L, SEMA3B, UQCRC1, NISCH, MANF, KIF9, NT5DC2, DCP1A, POC1A, LRRC2, SMARCC1, WDR6, HYAL2, TEX264, GNAI2, HYAL1, ELP6, RBM5, NPRL2, TRAIP, HEMK1, ABHD14B, UCN2, SPCS1, GNL3, STIMATE, CCR1, GLT8D1, TUSC2, IMPDH2, BSN, RASSF1, CCDC51, NDUFAF3, ATRIP, CCR9, ZMYND10, CISH, PLXNB1, TMEM89, DNAH1, AMIGO3, LSMEM2, TNNC1, NME6, RBM6, NEK4, RRP9, PRSS50, ZNF589, CAMP, TKT, TWF2, CYB561D2, GLYCTK, CELSR3, ALAS1, DOCK3, KLHDC8B, PPM1M, MYL3, SPINK8, TMIE, GRM2, CDC25A, LTF, NBEAL2, USP19, C3orf62, CAMKV, ACY1, STAB1, KLHL18, MST1, WDR82, SHISA5, ITIH4, SLC26A6, SETD2, IQCF2, CIMIP7, CRIPTO, IFRD2, TLR9, DAG1, RHOA, CCDC71, TMA7, PHF7, ABHD14A, DCAF1, CCR3, CDHR4, XCR1, LAMB2, RAD54L2, ALS2CL, RTP3, MON1A, RNF123, NCKIPSD, PBRM1, SLC6A20, P4HTM, PRKAR2A, PRKCD, C3orf18, TCTA, FBXW12, IQCF3, QRICH1, COL7A1, MAPKAPK3, CCR2, PFKFB4, CACNA1D, SCAP, IP6K2, AMT, IQCF6, GNAT1, APEH, RPL29, UBA7, TMEM115, MST1R, DALRD3, MAP4, CXCR6, RFT1, MUSTN1, ARIH2, PTH1R, CCR5, ITIH1, CACNA2D2, PCBP4, CSPG5, ITIH3
Column: BLOODA_ADV-2023-012125-mmc2.xlsx-Sppl_Tabl_S13_focal_genes_del-Unnamed_22

Paper: PMC11222946 (part 1 of 2)
